Paper: PMC10585762
Gene lists read by software from the paper's tables and supplementary files (Rummagene). Names were converted to human gene symbols, whatever the organism studied; row order is not kept.

Column: 12885_2023_Article_11315.nxml--Gene
Caption: correlated with the expression of the immune cell markers PDCD1, MS4A4A, HLA-DRA, KIR2DL4, CD8A, CD**3**  The expression level of SH2D1A was significantly correlated with the expression of immune cell markers in HCC with tumor purityHLA-DQB1HLA-DRAHLA-DPA1CD1CNRP1ITGAXTBX21STAT4STAT1IFNGTNFGATA3STAT6STAT5AIL13BCL6IL21STAT3IL17AFOXP3CCR8STAT5BTGFB1PDCD1CTLA4LAG3HAVCR2GZMB
Genes (29): CD3D CCL2 CD86 ITGAM KIR3DL2 CCR7 CD68 PTGS2 KIR2DL4 KIR2DL1 CD19 CD2 CEACAM8 KIR2DS4 MS4A4A NOS2 IRF5 CD8B KIR2DL3 CD79A CD3E CD8A IL10 KIR3DL1 CSF1R VSIG4 CD163 HLA-DPB1 KIR3DL3

Column: 12885_2023_Article_11315.nxml--Gene_1
Genes (28): ITGAX CTLA4 IFNG IL13 TBX21 GZMB IL21 STAT1 TGFB1 LAG3 NRP1 PDCD1 BCL6 IL17A GATA3 HAVCR2 HLA-DQB1 TNF HLA-DRA CCR8 STAT4 STAT5B CD1C HLA-DPA1 STAT6 STAT5A STAT3 FOXP3

Column: 12885_2023_11315_MOESM1_ESM.docx-0-Gene2
Caption: Five hundred and sixty-seven genes co-expressed with SH2D**1**  Additional file 1: Figure S1. SH2D1A expression is significantly correlated with immune cell abundance according to data from the TCGA database. Table S1. Five hundred and sixty-seven SH2D1A co-expressed genes. Table S2. The functions of SH2D1A co-expressed genes
Genes (567): DOCK10 LOXL1 FYN CD69 CALHM6 LY86 SDC3 LIMD2 NKG7 PTAFR CXCL11 ACAP1 ARHGAP4 LAMP3 LGALS2 BIN2 CHN1 ADGRE5 CD79A PTGER4 CFP SIGLEC7 HPSE IGSF6 CD2 ARHGEF6 ENTPD1 NIBAN1 EMP3 CCR2 LILRB4 S1PR4 FMNL3 SIRPG SEMA4D RILPL2 OSTF1 MSL3 PLEKHO2 TRAF1 SAMHD1 HLA-DRB5 RCSD1 CBLB ST8SIA4 RAB42 C5AR1 PLEK C3AR1 GNB4 TUBA1A FLT3LG UBE2L6 FGR DRAM1 ARHGDIB CYLD CD5L FCMR RASSF2 C1QA HLA-B JAK2 PILRA CARD11 GBP5 RGS10 CCDC88C SLAMF8 PTPN6 TNFRSF18 CCL24 MMP19 FPR1 DOK3 IFI16 BATF2 MEF2C CEACAM21 AOAH HK1 CD163 P2RY13 LPAR6 SAMSN1 PPP1R18 CLIC2 MLKL PLA2G2D STAT1 IL10RA RGS1 CXCR3 HAVCR2 SH3BGRL3 CST7 IL16 TAP1 SLA2 MYO1F TRAFD1 CCL2 NRP2 GIMAP6 WAS GZMB TYROBP SPN ALOX5AP FERMT3 CD83 PPM1M HLA-A HLA-DRA HOXB2 KCNN4 STX11 MATK SAMD9L PARP8 SASH3 LCK PTK2B CXCR4 SIGLEC1 LRRC25 LYL1 CLEC2B DGKA CPNE5 LILRA5 ITPKB MFNG IL4I1 LCP2 CLEC2D CCR1 MMP9 DEF6 TNFSF13B CCND2 HLA-DQA1 PIK3CD EVL CD3E ZEB2 BTN3A3 EVI2A CALHM2 P2RY6 CYBB ELF4 CSF2RB PLAAT4 RHOG P2RY8 SCIMP NAGK CLEC4A NMI CD37 HLA-DOA TNFRSF1B PLAC8 DOCK8 DOK1 AIF1 NRROS CD27 MSR1 GIMAP7 CFD FMNL1 SEMA4A GLIPR1 DENND3 PLCB2 MS4A7 DENND2D PLEKHO1 RNASE6 PLAUR NFKBID EBI3 CYTIP JAML CERKL EPB41L3 ZNF267 GIMAP8 JAK3 INPP4A UCP2 CCL4 MZB1 C21orf91 NCF4 MAP4K1 INPP5D SH2D2A MOB3A CTSS SIGLEC10 GNLY CTLA4 FCGR2A TMEM229B ZAP70 IKZF1 SPI1 TRIM69 IL7R GFI1 IKBKE CIITA EPSTI1 CD300C CXCL9 CSF2RA PLTP C1QC HAPLN3 CD86 THEMIS2 UNC13D GAL3ST4 IRF9 MYO1G GZMM OSCAR LGMN TMSB4X PSTPIP1 FCN1 PREX1 CMTM7 LYN TRPM2 HCLS1 TAGAP GNA15 SLFN11 DGKZ EMILIN2 APOBR STAC3 RGS19 CLEC7A LAG3 PARVG FPR3 CD6 CTSC AMPD3 HK3 TIMD4 KLRB1 HLA-F AXL MICAL1 CCL8 CD300LF CORO1A FLI1 TBC1D10C CTSW HLA-DQB1 SEPTIN1 RUNX3 CCL5 SH2D1A SYK PLA2G7 PRKCH RAB8B IL2RG ITGAL ARHGAP30 ARL4C IRF1 NLRC5 MNDA EAF2 MS4A6A BTN3A2 SYTL1 PCED1B FCER1G STK4 RASSF5 SPOCK2 SIT1 CDC42SE2 ARHGEF1 CMTM3 GZMA REC8 TIPE2 CCL4L2 HLA-DQA2 DUSP2 SLC38A5 ETV7 CD52 TAP2 ISG20 FCGR1A KCTD12 GSTP1 C1orf54 CD247 BTK FGL2 ADAMDEC1 TRPV2 CASP1 MOXD1 CD274 FCHSD1 CPVL ARPC2 LDHB APOBEC3D APOBEC3G FOLR2 HLA-DPA1 ITGAX ADA2 CCL13 SRGN HLA-DPB1 LAIR1 ABR MOB3C CXCR6 LILRB2 LILRB5 LAPTM5 RNF166 VIM FCGR3A CRLF3 S100A4 RASAL3 SLC15A3 MARCO NECAP2 GPR34 TRAF5 VAV1 CD84 RALGDS CASP4 S100B CD74 CYTH4 CCDC88B ZNF101 DOCK2 TENT5C CYRIA GNG2 GLIPR2 BCL2A1 CD7 XCL1 EHBP1L1 IRAG2 CARD16 CSF3R ARHGAP9 LST1 PIK3R5 AP1S2 PSMB9 ARHGAP25 IKZF3 SELPLG MS4A4A MPEG1 GZMK PRDM1 CXCL10 STING1 TBXAS1 HLA-DMB CLEC10A APOBEC3C PLAU CCL3 LRRC8C HLA-DMA CHST2 GBGT1 PTPRC ARAP2 GIMAP4 CD79B SLC7A8 LCP1 CD1C IQGAP1 LBH ANKRD44 CDC42EP3 CMKLR1 HVCN1 SLAMF7 DOK2 SLC2A3 CD96 AKNA MTHFD2 FYB1 IL2RB SNX20 PDE6G CD5 EMB NABP1 FXYD5 RAP2B CNRIP1 LGALS9 TMC8 IDO1 LTB LPXN KCNK6 IL18 ADAM19 RAC2 CCRL2 C19orf38 GIMAP2 NFATC2 HCST SLC7A7 B2M VSIR CD300A FUT8 GPSM3 SERPINB9 TMEM243 SELL PML SH3BP1 ITGB2 CD4 CCL19 IRF8 TLR4 RELT STAT4 NFAM1 HLA-DOB SH3BGRL HLA-E STK10 PDE4B CCR7 GPNMB PDCD1 CD72 FNBP1 GCNT1 SGTB SYT11 C1QB JCHAIN PIP4K2A XCL2 IL12RB1 CD8B CSK PSMB10 TLR2 LILRB1 GIMAP1 PIM2 BASP1 NOD1 ADAP2 GMIP GPRIN3 CD163L1 GBP1 CSF1R ARHGAP45 HSH2D SLAMF6 PDE7A PPP1R16B PDCD1LG2 HLA-DRB1 MCUB FCHO1 GPR183 CD53 ARHGAP31 RAB31 LXN GZMH ADAM8 SLC37A2 CGAS SP110 HLA-DQB2 HCK SAMD9 C16orf54 IGLL5 VCAM1 APOL4 CCL18 ETS1 TRIM22 CETP C1orf162 GAS7 MAX CD48 CD209 ANXA1 NCKAP1L COTL1 ZNF385A CXCL13 ITM2A STAT5A FAM78A BATF GMFG SIGLEC9 DOCK11 CD8A PLEKHA2 LSP1 STK17B BCL2 SLC9A9 CELF2 ARHGAP15 CD38 PRF1 ATP2A3 IL18BP WIPF1 OTULINL EVI2B WARS1 SLA CCR5 PTPN7 TNFAIP8 GNGT2 FGD3 GBP4 VSIG4 MILR1 ARHGAP18 ABI3 CD3D TOX TNFRSF4 EGR2
